Gene lists read by software from the paper's tables and supplementary files (Rummagene). Names were converted to human gene symbols, whatever the organism studied; row order is not kept.

Genes (22): COX7A2, COX6C, NDUFB3, NDUFS5, MT-ND2, TOMM22, UQCRB, ERLIN2, NDUFC2, TOMM40, COX7C, TCIRG1, TOMM5, IDO1, NDUFA9, PHB2, MT-CO2, NDUFB11, NDUFA3, PHB1, ATP6V0D1, VDAC3
Column: ANIE-65-e18753-s001.docx-1-Gene_names

Paper: PMC12811658
